Paper: PMC8642786
Source: Rummagene, which extracts columns of genes from supplementary tables. Genes are given as human symbols even where the study used another organism, and not in the table's order.

Column: jamanetwopen-e2136913-s001.xlsx-eTable_6-Unnamed_2
Caption: TCGA-READ cohorts are summarized in Table 1 and detailed in eTable 1 in the **Supplement**  eTable 1. Clinicopathologic Characteristics of the ACOSOG/TIMING CohorteTable 2. Normalized miRNA Data of ACOSOG/TIMING CohorteTable 3. Differentially Expressed miRNA in ACOSOG/TIMING CohorteTable 4. Normalized miRNA Data of TCGA-READ CohorteTable 5. Differentially Expressed miRNA in TCGA-READ CohorteTable 6. Predicted Gene Targets of the 19 Differentially Expressed miRNA by miRTarBaseeTable 7. miRNA-mRNA Pairs in ACOSOG/TIMING Cohort After Filtering by SPEARMAN CorrelationeTable 8. miRNA-mRNA Pairs in TCGA-READ Cohort After Filtering by SPEARMAN CorrelationeFigure 1. Analysis of Differences in Age and Tumor Cellularity Across Stage Groups in Rectal Cancer PatientseFigure 2. Calibration Curves and Predictive Accuracy Measures for the Logistic Regression Models  Click here for additional data file
Genes (426): ABCB9 ABCC1 ABHD17C ABRACL ADAM17 ADD3 AFTPH AGO2 AKR1B10 AKT1 AKT2 ALDH3A1 ALPG ALPK2 ALPL ANGPT2 ANKRD13A ANXA2 AP1G1 AP1S2 APH1A ARF6 ARID1A ARL2 ARL6IP5 ARPC5 ASF1B ATF4 AXIN2 AXL BAG3 BAP1 BAX BCL2 BCL2L1 BCL2L11 BCL2L2 BCL9 BDNF BIRC2 BIRC5 BMF BMI1 BNIP3 BRAF C11orf65 C1QTNF9 CACNA1C CADM1 CAMK1D CAPNS1 CASP9 CASR CBFB CCDC43 CCL2 CCL5 CCN2 CCND1 CCNE2 CCP110 CD274 CD28 CD40 CD44 CDC42 CDH1 CDH2 CDK1 CDK3 CDK4 CDK6 CDKN1A CEP19 CFTR CLINT1 COL1A1 COL3A1 COL5A1 COPS6 COPS8 COXFA4 CPD CREB1 CREB5 CREG1 CTDSPL CTNNB1 CTNND1 CXCL8 CXCR4 CYBB CYP2C9 DACT3 DDC DDX17 DDX6 DENND10 DFFA DKK1 DKK2 DMD DNMT3A DOCK1 DTD1 DTNB DVL3 E2F2 E2F3 EDEM1 EFNB2 EGFR EIF4E ELOVL6 EMSY EPAS1 ERBB2 ERBB3 ERG ESR1 ETS1 EZH2 EZR F11R FAM3C FGFR1 FGFR3 FHIT FKBP5 FLI1 FNDC3B FOSL1 FOXC1 FOXM1 FOXO3 FOXP3 FSCN1 FTL FXN FZD1 FZD3 GABARAPL1 GABBR2 GABRA3 GALNT7 GIT1 GJA1 GLI2 GMFB GNA13 GOLM1 GPS1 GRM7 GSR GSTP1 HCN2 HCN4 HDAC11 HDAC2 HDGF HIF1AN HK2 HLTF HMGA2 HMGB1 HMOX1 HMX1 HNF4A HOXA1 HOXA10 HOXB3 HRAS IFNB1 IGF1 IGF1R IGFBP2 IKBKB IL11 IL13RA1 IL25 IL6R ILK ING4 IRS1 IRS2 ITCH ITGA5 ITGB1 ITGB4 ITGB8 ITPR1 JADE1 JAG1 JAK2 KCNH2 KCNQ1 KIT KLF4 KLF5 KRAS KREMEN1 LAMB3 LASP1 LATS2 LDLRAP1 LEF1 LGR4 LIMK1 LTF LYPLA2 LZTS1 M6PR MACC1 MAP1LC3B MAP2K1 MAP2K3 MAP2K6 MAP4K4 MAPK1 MAPK7 MAPK8 MAPT MARCKS MAZ MCL1 MCM2 MDM2 MEF2C MEIS1 MEIS2 MEST MET MITF MIXL1 MLH1 MMP1 MMP12 MMP13 MMP14 MMP16 MMP2 MMP9 MPRIP MSH3 MSN MT-CO2 MTDH MTMR14 MTMR3 MTOR MUC1 MUC2 MX1 MYC MYCN MYO5A MYO6 MYOCD NAIP NANOG NCKAP1 NDRG2 NECTIN4 NEDD9 NFATC1 NFKB2 NGFR NIPSNAP1 NOTCH1 NOTCH4 NOX4 NR2C2 NRAS NTRK2 NUDT1 OSBPL8 OTUD7B PABPC1 PAK4 PAPPA PARP8 PDGFRA PDGFRB PDLIM5 PIGF PIM1 PLCXD3 PLXNB1 PNP PODXL POR POU2F2 POU4F2 POU5F1 PPP2R2A PPP3CA PRDM16 PRKCE PSMD10 PSMG1 PTEN PTGS2 PTP4A2 PXN QKI RAB15 RAB22A RAB27A RAB40B RARG RASA1 RASSF5 RAVER2 RBPJ RDX RET RFFL RHOA RHOBTB1 RICTOR ROBO1 ROBO2 ROCK1 RPA1 RPS6KA3 RPS6KB1 RREB1 RTKN RUNX2 SACK1F SATB2 SDC1 SDHA SELE SEMA4D SENP1 SERINC3 SERINC5 SERP1 SERPINE1 SET SFRP2 SGMS2 SGPP2 SH3GL1 SIRT1 SIX1 SLC1A2 SMAD2 SMAD3 SMAD4 SMARCA5 SMO SNAI1 SNAI2 SNCA SNX30 SOCS7 SOST SOX2 SOX4 SOX9 SP1 SP7 SPDEF SPRED1 SPRED2 SPRY1 SPRY3 SPRY4 SPTBN1 SPTLC1 SRC SRGAP1 SRGAP2 STAT1 STK40 STMN1 SUFU SWAP70 TAGLN2 TBXA2R TCF12 TCF4 TFF1 TGFB2 TGFBR2 TGIF2 THRB TIAM1 TIRAP TJP1 TLR2 TMEM9B TMPRSS3 TNF TNFSF13 TOB1 TP53 TPM3 TPRG1 TRIB2 TRPM3 TSPAN6 TUG1 TWIST1 TXNIP UBA2 UBE2I UCP2 ULBP2 UNG USP47 VEGFA VEZT VIM VKORC1 VOPP1 VPS51 WASF3 XBP1 XRCC5 YES1 YY1 ZAP70 ZEB1

Column: jamanetwopen-e2136913-s001.xlsx-eTable_7-Unnamed_2
Genes (12): CCL2 CCNE2 CYBB ELOVL6 EZR GALNT7 KLF5 KREMEN1 MAP2K3 MX1 SATB2 SH3GL1

Column: jamanetwopen-e2136913-s001.xlsx-eTable_8-Unnamed_3
Genes (41): ABCC1 AKT2 ASF1B CAPNS1 CD44 CDK4 CYP2C9 DMD DOCK1 E2F2 E2F3 EZH2 EZR FHIT FOXM1 FXN GSR GSTP1 HDAC2 HDGF HK2 IL11 KLF5 MAP2K6 MAZ MCM2 MLH1 MSH3 MUC2 MYC MYO6 NIPSNAP1 NR2C2 PIGF PNP RREB1 SATB2 SELE SENP1 STK40 UBA2
